Paper: PMC5042499
Source: Rummagene, which extracts columns of genes from supplementary tables. Genes are given as human symbols even where the study used another organism, and not in the table's order.

Column: pone.0162995.s001.xlsx-Fig_6E-Unnamed_0
Caption: Raw data for figures presented in this manuscript.(XLSX)  Click here for additional data file
Genes (6): CD36, HOXC9, PPARG, PPARGC1A, PRDM16, UCP1
